Paper: PMC4022995
Source: Rummagene, which extracts columns of genes from supplementary tables. Genes are given as human symbols even where the study used another organism, and not in the table's order.

Column: all0069-0137.nxml--Target
Caption: (HER-2) 28. An overview of current FDA-approved monoclonal antibody therapies is depicted in Table **1**  Overview of FDA-approved monoclonal antibody therapies (adapted from 29)EGFRHER-2VEGFCTLA-4CD20CD30CD33CD52
Genes (7): CD33, CD52, CTLA4, EGFR, ERBB2, TNFRSF8, VEGFA
